Source: Rummagene, which extracts columns of genes from supplementary tables. Genes are given as human symbols even where the study used another organism, and not in the table's order.

Genes (16): ST6GAL1, SULT1A2, PDE8B, PSMB9, RASIP1, ADCY5, DEUP1, GSAP, GRSF1, FUT2, MTNR1B, FOXA2, RPL39L, PRELID1, MYO5C, TH
Column: main.nxml-Table_1-PP_H4

Genes (206): SYN2, RGS19, RAC3, STMN3, CPLX1, ZNF232, AXDND1, VPS13C, ANGEL1, COA8, GPSM1, CFDP1, IBTK, NUDT13, ITIH4, RRP12, FKBP7, ZNF501, CCDC163, ABO, RFTN2, PACRG, PTGFRN, WDR45B, DMRTA1, SIRT3, H4C8, SIDT2, GRSF1, ARPIN-AP3S2, MARVELD1, TRABD, TSLIG3B, FUT2, LOC124902694, HYAL3, PSMB8, ZNF263, TEKT5, GLIS3, PHB1, TENT5C, AP1S1, C1GALT1, FXYD2, RPL39L, LIN7A, ZNF205, POLR1H, FADS1, WDR72, GRID1, ADHFE1, G3BP2, SAXO1, ARL14EP, ZNF778, DDX20, IGF2BP2, RGS17, GALNT3, USP36, ETV1, CALCOCO2, ADCY5, NKX6-3, DEUP1, RASIP1, FAIM, HLA-DQB1, C2CD4B, PLEKHA1, KCNH6, TRAPPC4, NPIPA3, STARD10, ST6GAL1, KLHL42, EIF3CL, RNF6, POP5, PRIM1, RBM6, WSCD2, SPATS2, PXK, MTNR1B, YKT6, ULK3, PDCD5, SAMM50, RBL2, ANKDD1B, SMCO4, TOMM7, CDIP1, LTBP3, NAGLU, ZNF34, MCM3AP, TOMM40, IVD, ZNHIT3, CTSH, SULT1A2, SRGAP3, RAB29, FADS2, SPATA20, KCNK17, SCTR, ABCB9, TSEN15, POFUT4, XBP1, ZNF618, GAD1, DST, LPIN3, SMIM19, WWTR1, ZNF391, PDIA2, NUS1, LSS, HSPA4, MADD, ACSL1, AIF1, MRC2, TUBGCP4, MPV17L, CAMLG, NPC1, BORCS7, CARMIL3, FAM234B, H4C5, P2RX4, CENPX, SNX11, CD101, HMBS, KL, RPL8, LTB, FAM234A, ZNF502, SLC7A7, EIF3C, ABRACL, ERO1B, MICB, GSAP, PCBD1, SV2B, CAMK1D, PRELID1, MAP1LC3A, INAFM2, NOSTRIN, PGAP6, FBXO17, CDK8, PSMB9, SIRPB1, SLC4A1AP, TMBIM1, DGKB, TH, RCCD1, CEP68, SLC12A8, ACTR10, EDARADD, UBE2E2, FOXA2, SMARCE1, RAB1B, HSD17B12, HAUS6, PDE8B, HLA-G, SEC16A, NPY, ECE2, AP3S2, MYO5C, LY6G5B, STEAP2, CEP120, S100A4, FAM162B, PEPD, ZNF713, STOX1, LIPI, C8orf58, HACD3, SMC4, RMI2, SLC8A1, RNPEP, SGPL1, NPIPA1, C17orf107
Column: mmc3.xlsx-S2_Diabetes_-_eQTL-ensg

Genes (205): SAXO1, C2CD4B, HLA-DQB1, RPL8, SIDT2, ZNF501, CEP120, WWTR1, MICB, P2RX4, LIN7A, ZNF713, SULT1A2, SLC7A7, SLC12A8, RPL39L, TOMM40, TENT5C, PDCD5, PEPD, RMI2, SPATS2, CAMK1D, RAC3, DST, HAUS6, CARMIL3, ETV1, TRABD, ANGEL1, TEKT5, MRC2, TMBIM1, SLC8A1, STMN3, RGS19, STARD10, SYN2, FADS1, ACTR10, SEC16A, RAB1B, MPV17L, ZNF232, UBE2E2, ZNF618, PDE8B, ACSL1, RFTN2, CEP68, CTSH, ECE2, WDR45B, PGAP6, MCM3AP, TSEN15, SMIM19, RGS17, HMBS, PRIM1, NAGLU, SMC4, SCTR, SPATA20, FAM234B, HYAL3, ZNF391, GLIS3, ABCB9, AP3S2, KCNK17, POFUT4, TH, RRP12, COA8, NKX6-3, C8orf58, WSCD2, PDIA2, NPIPA1, CCDC163, PACRG, SV2B, PRELID1, ZNF263, FAM234A, EDARADD, ZNF502, CDK8, H4C8, USP36, POLR1H, RCCD1, INAFM2, PCBD1, NPC1, ABO, PTGFRN, AXDND1, STEAP2, CPLX1, STOX1, SGPL1, ANKDD1B, MAP1LC3A, NPY, LIPI, C1GALT1, PSMB8, LY6G5B, SLC4A1AP, FBXO17, HACD3, RNPEP, ST6GAL1, RASIP1, DGKB, ZNF778, AIF1, LTBP3, LPIN3, ABRACL, HSPA4, MADD, MTNR1B, H4C5, ZNF34, TOMM7, EIF3CL, NUS1, FUT2, LTB, NPIPA3, GRSF1, GSAP, S100A4, LSS, MARVELD1, SRGAP3, IBTK, VPS13C, ARL14EP, ZNF205, ERO1B, FOXA2, NUDT13, FXYD2, MYO5C, CD101, FAIM, IGF2BP2, ADCY5, SMCO4, DEUP1, GPSM1, SNX11, CFDP1, FKBP7, CAMLG, AP1S1, FADS2, DMRTA1, PXK, DDX20, RAB29, XBP1, CALCOCO2, C17orf107, TSLIG3B, CLECL1, POP5, SMARCE1, GALNT3, PLEKHA1, ARPIN-AP3S2, GRID1, KLHL42, FAM162B, NOSTRIN, ULK3, TUBGCP4, PSMB9, RBM6, KL, G3BP2, CDIP1, TRAPPC4, KCNH6, HLA-G, GAD1, ADHFE1, SIRPB1, BORCS7, ZNHIT3, HSD17B12, EIF3C, RNF6, SIRT3, SAMM50, WDR72, PHB1, RBL2, YKT6, IVD, ITIH4
Column: mmc3.xlsx-S2_Diabetes_-_eQTL-shortid

Genes (23): CFDP1, RNPEP, CPLX1, MICB, LIPI, H4C5, CARMIL3, SGPL1, AXDND1, P2RX4, CENPX, RAC3, C1GALT1, H4C8, CEP68, PGAP6, RGS17, HLA-DQB1, PSMB8, SPATS2, C8orf58, LSS, CCDC163
Column: mmc8.xlsx-S7_Results_European_Specific-ensg

Genes (22): LIPI, CEP68, P2RX4, CARMIL3, SGPL1, CCDC163, RAC3, SPATS2, H4C8, PGAP6, CFDP1, RNPEP, H4C5, CPLX1, HLA-DQB1, LSS, AXDND1, C8orf58, MICB, C1GALT1, PSMB8, RGS17
Column: mmc8.xlsx-S7_Results_European_Specific-shortid

Genes (34): TUBGCP4, LIN7A, MPV17L, RCCD1, STMN3, AP1S1, PRIM1, PRELID1, XBP1, TRABD, FOXA2, ZNF205, ZNF263, PEPD, FBXO17, SLC8A1, IVD, CALCOCO2, HLA-G, S100A4, FAM234B, CAMLG, DMRTA1, FAM162B, INAFM2, GRID1, DDX20, ZNF713, SV2B, GRSF1, MARVELD1, TRAPPC4, KCNK17, CDIP1
Column: mmc9.xlsx-S8_Ancestries-ensg; mmc9.xlsx-S8_Ancestries-shortid

Genes (21): IL16, WFIKKN2, MIA, PLA2G2A, CTSH, PCBD1, CRIPTO, ICAM5, ABO, AIF1, ECM1, SPATA20, HMBS, CCL16, FAIM, LBP, NAGLU, HP, ITIH4, TNFAIP6, PDCD5
Column: mmc14.xlsx-S13_Diabetes_-_pQTL-shortid; mmc14.xlsx-S13_Diabetes_-_pQTL-ensg

Paper: PMC12648100
